Gene lists read by software from the paper's tables and supplementary files (Rummagene). Names were converted to human gene symbols, whatever the organism studied; row order is not kept.

Genes (5): ICAM1, SELE, VCAM1, GAPDH, PDIA4
Column: mmr-23-03-11825.nxml--Target_gene
Caption: was assessed using BLAST v.2.9.0 (https://blast.ncbi.nlm.nih.gov) for cross-priming. Primers used for reverse-transcription-quantitative (RT-q) PCR (**Table I**)  List of primers used for reverse transcription-quantitative PCRERP72ICAM1VCAM1SELEGAPDH

Paper: PMC7809907
